Gene lists read by software from the paper's tables and supplementary files (Rummagene). Names were converted to human gene symbols, whatever the organism studied; row order is not kept.

Genes (11): C4BPA KLHL25 MPEG1 NCAM2 PAX5 PRELID2 SH3TC2 SLCO1A2 SNTG1 TLN1 TMEM161B
Column: 41467_2024_55147_MOESM3_ESM.xlsx-Supplementary_Data_9-Unnamed_4

Genes (7): ARHGAP40 DKK4 ETFB OXR1 PRXL2A SNTG1 TLN1
Column: 41467_2024_55147_MOESM3_ESM.xlsx-Supplementary_Data_10-Unnamed_2

Paper: PMC11686012
